Paper: PMC9663158
Gene lists read by software from the paper's tables and supplementary files (Rummagene). Names were converted to human gene symbols, whatever the organism studied; row order is not kept.

Column: jci-132-159628-s187.xlsx-Sheet1-Supplemental_Table_2_RAD21_direct_targets
Caption: Supplemental table 2
Genes (738): ADGRA3, FRY, AP4E1, PROCR, ALDH1A3, TNS3, IL1A, INSR, ZBTB38, IPO4, RIT1, ZNF844, LATS2, ITGB4, EPS8L2, PAX8, CNN2, ARHGEF5, SCARA3, ZNF25, SAMD8, CDH2, PMAIP1, APOE, S1PR1, DMPK, ZNF114, SPX, RCAN2, KAT2B, CAMKK1, DNAJB2, ZNF582, INSIG1, CD82, HERC5, PDE10A, PLPP3, P4HA1, PDZD7, MARVELD1, KCNN4, APOC1, BTG2, TTLL7, HINT3, ELFN2, COL4A1, SPRED1, TRIM7, AVPI1, MGLL, PPM1K, CILK1, MMP16, NCF2, P2RY2, PLD1, CLTB, WWTR1, PRKACB, ZSCAN31, ZNF607, JMJD1C, S100A2, WNT9A, PLAU, ZNF239, PTPN7, TSPAN2, ZNF790, ATP6V0A4, NPAS1, ZNF518A, CD274, BCAM, PAFAH2, QPCT, NDFIP2, COL6A2, PDLIM5, LETM2, SERPINB2, TXNIP, PCDH7, SCHIP1, DDX60L, CXCL1, ALDH1L2, COL1A1, GBP3, PAQR5, PPP1R14A, SQLE, TFR2, NID1, CELF2, FLG, RNF144B, FLRT2, TSHZ3, SCD, NLRP3, LHX4, IL11, ICAM1, DLX2, SLITRK5, IGFBP3, SRRM3, CNTF, FAM81A, IFIT2, THSD1, TNS2, ST6GAL1, PDE3B, ASPNAT, EBNA1BP2, FRS2, PLXDC2, EGR2, MOK, MAN1A1, PLEKHG7, EGR1, KLF2, TEX19, HHAT, OTUD1, PRKCZ, TRNP1, SOX1, APOL2, TWIST2, HPDL, SLC1A3, SLC25A25, LRRC4C, ABL2, CYP1B1, KLHL29, ACTN2, SIX2, GNAL, NPHP3, PERP, RAB31, NUAK1, PMP22, RTN4RL1, TMEM47, CXCL8, RBP7, MBNL2, KRT80, HES1, LRP1, RUNX3, ZNF620, AKR1E2, PFAS, EPPK1, GABARAPL1, DTX4, JAK2, NTNG1, EPB41L2, SLC29A2, ANKLE1, RAVER1, PTPRB, PHACTR2, ISG20, OLR1, ADAMTS12, MCTP1, ZYX, ADAMTS3, GAL, KRT7, SH3RF1, TLE4, IFI44, RAD21, CD163L1, P2RX5, CREBRF, RIGI, SKP2, HOXB9, PDE5A, RAPGEF2, ARID5B, IL12RB2, UBR1, CDC14A, TFAP4, PCSK6, IKZF3, SGPL1, COL6A3, ANXA3, FBXL17, SRGAP1, HMGA2, ATOSB, IGFBP6, B4GALNT4, RIMS2, CDKL1, STAG1, DLG5, GREB1L, ANO2, ANO5, ACSS2, ATP8A1, KITLG, PYCR1, COL12A1, CLU, ARHGAP20, TERT, BTNL9, DIPK2A, CEP250, PLOD2, PCDHA13, VWA1, LAMA2, ESM1, KLF5, MYPN, CAMKK2, AHR, LAMA5, TRAP1, XAGE1A, CSRP1, QPCTL, GADD45A, FADS2, ZNF691, CCNO, ZNF232, ASL, LAMC3, SERPINB7, TBC1D2, WWC3, RND3, COL6A1, ZNF862, RNASET2, ZXDA, NIBAN1, STS, SAMD9, ACD, MAP2K3, JAG1, POLR3G, PSG4, ARAP2, ATP11A, MEF2C, RGS10, CYP1A1, COL4A2, ALPK2, IMPA2, RAB32, RHBDF1, SH3TC2, S1PR5, TUT1, CYP2U1, NAV1, PRICKLE2, TSC22D3, MFAP5, NR1D2, ZNF566, AKAP12, FOS, VGLL3, MR1, ST3GAL5, RNF6, NOCT, CYBRD1, LCOR, PCDH10, CCND1, DNAH5, GLIPR1, IER5L, CCDC85B, PTPRU, AFF3, ARID1A, PARS2, RAB43, NEK10, GSG1, PLEKHA7, POP1, TBC1D30, PSG9, ALS2CL, GJA5, NKX2-1, LYRM1, GPER1, IFFO2, TFAP2A, FMN1, HAGHL, SLC25A39, ARRDC3, CDKN2C, NEXN, SAV1, CD24, DENND2C, MAP3K5, LOXL4, DCHS1, SLC37A1, TAGLN, DOCK4, ADPRHL1, SAMD3, ULBP2, TMEM255A, CDCA7, DCLK1, IFI16, KRCC1, OSBPL10, SPTLC3, CXCL2, ATF3, ABCC9, ANGPTL4, DLL3, IL1RAPL1, MYO10, KATNAL1, AASS, PPP1R15A, LRATD2, ANKRD2, LRRC1, TMEM40, PKP2, BOP1, BCL2L11, GALC, DENND2A, SRPX2, PSAT1, UGCG, SNTB1, PTPN23, SLCO3A1, MKX, PCID2, TEAD1, DAB2, IGF2BP3, DUSP9, MX1, PGCKA1, FAM13B, GUCY1A2, CAMK2D, MMP17, STXBP6, FERMT1, TMEM139, EIF4EBP1, SLC27A5, MRPS2, CAD, OPLAH, EPC1, MCOLN3, SPSB2, SLC35F3, SLC6A15, PCDHB6, KHDRBS3, MICAL2, TCEA3, MCIDAS, DDN, TGM1, TNFAIP3, TENT5B, COPZ2, TTC9, ARHGAP29, GDA, PIM1, ASPHD1, PRMT3, GALNT7, LAMC2, H2BC26, MPP7, CIC, SYDE2, R3HCC1L, PLTP, VGLL4, GYS1, CA2, PCDH9, ENAH, DDX60, PNMA2, TINCR, EPHB2, TMEM121, CREB5, APBB1IP, TNRC6C, SLC9B2, POC1B-GALNT4, CDH13, ZNF804A, NES, ADM, RHOB, EIF4EBP2, GBP1, C6orf132, SERTAD1, MISP, ITGA1, PLCB1, ANXA1, VMP1, STARD4, HAUS7, FZD2, LACC1, GBX2, RIMS1, RGS2, ADAMTSL5, MYRIP, SLFN12, ERRFI1, PLCXD2, OPTN, ETHE1, CLIC2, DUSP6, RTEL1, SPOCK1, ABTB2, CLMN, GPRC5B, MOB3B, TICRR, PTPRD, IFIH1, ISG15, FN1, DRAM1, ABCA1, CENPV, PCDH17, CHST3, MBOAT1, FOXC1, FAM107B, CABLES1, TNFAIP1, SLC9A1, CHDH, LGR4, MCTP2, TBL3, TP53INP1, GATM, SCARB1, WNK4, AGMAT, SAMD9L, TRPC4, CPED1, ADRB2, CRABP2, POPDC3, CMKLR2, CORO1A, PLXNB3, MITF, CALD1, SMARCA2, ACSS1, SERTAD4, LIF, BEND4, SMAD7, LMO7, ZNF503, RAMP2, CALB2, ADAT2, NR4A1, JUNB, HERC6, IFIT1, TIE1, SFXN3, MMP19, ACTC1, FSTL1, PLAAT3, NHSL1, GEM, SPAG1, DSC3, TIAM2, TRIB1, FLT1, PCLO, CCBE1, KISS1, NIPAL1, GFPT2, PRSS23, INHBB, NTHL1, SECTM1, CD70, TUFT1, RBMXL1, CLMP, NEK11, SIGIRR, PPME1, COL13A1, SLC7A11, CPEB4, TRIML2, NNMT, INHBA, NDRG1, PTGER4, CLIC3, TMEM178B, LIMS2, AOX1, PCDH20, IFI6, FER, GOLGA4, COBLL1, RIC1, RABEPK, DAP, MAFF, INKA2, GULP1, CSRNP1, ZNF283, ANPEP, SREBF1, KCNG1, H2BC13, ZFP30, NRK, CDKN1A, FRAS1, SCN4A, GLRX, SYT1, KCTD12, ADAMTSL4, G0S2, SHISA9, SORD, SLC35A3, RAB30, PDGFD, EHD2, MLPH, ANKRD1, ARHGAP22, POLE2, RAB3B, DPYSL2, CXCL5, GJB3, ITPR2, SLC4A4, SYNC, NPR3, EXPH5, PCDHAC1, DKK1, CDH11, FHAD1, PAPSS2, PROS1, CHPF, B4GALT4, TUBA1A, DPP7, TSPAN14, PRDM13, TGM2, NFKBIZ, HOMER2, KRT17, DDIT3, CMIP, RHOBTB3, DOK7, BDKRB1, RGPD6, TBC1D4, CDK18, CXADR, NAV2, ELAPOR1, SDC2, ARG2, AHRR, IGFN1, OSGIN1, MEGF6, SYNE1, ID3, RASIP1, PCDHA12, CCN2, MIEF2, DCAF4, ZNF555, MEX3A, NOS2, ERN1, TRIM47, SLC7A2, SDK1, XDH, DNAJC6, MAFK, NEGR1, FGD6, SMIM14, OASL, FLNC, GPLD1, SIX1, TRABD2A, CBX2, TMEM87B, OPN3, PKD2, MYO5B, FGF1, NRG1, GPC6, HLA-DRB1, FGF5, ITGBL1, SPTB, TRHDE, SLFN5, PARM1, RNF125, DAW1, MYC, FAM89A, NMNAT2, SEMA4B, MTHFD1L, TMCO6, STK31, TRPV3, DNAH11, ZNF578, TES, PLXNB1, CCL20, CA8, PPP1R35, SYTL3, SCIN, IER2, DDIT4, NALF1, TENM2, EFEMP1, TENT5C, SDC4, IL1B, BAZ2B, DUSP8, RBM24, EPHA2, CLDN11, SLC38A5, ITGB8, ABAT, HSPG2, RPRML, L1CAM, EFHD1, MMP1, DTWD2, SERPINE1, CRIP1, AJAP1, IFIT3, LRIG1, TCF4, PPARGC1B, SLC26A2, STX3, BCL9L, PBLD, TNNC1, LRIG3, TMEM154, GATA2, KIAA1549L, GCSH, IFITM2, FAT4

Column: jci-132-159628-s186.xlsx-Sheet1-Supplemental_Table_1_Copy_number_alterations_form_TCGA_572_samples
Caption: Supplemental table 1
Genes (204): PTK7, SSX4, CALR, ASXL1, CREB3L2, H3-3A, GATA1, ESCO2, MPL, TUSC3, BIRC3, PCM1, PIK3CB, H3C1, CCND2, SPRTN, MYC, PPFIBP1, GMPS, BABAM1, TIPARP, EIF4A2, NSD2, SOX2, KEL, SMYD3, EPOR, MLF1, RAD54L, NUMA1, H3-4, PIK3C2G, SS18L1, PIK3CA, ERC1, H4C9, AURKA, PTPN6, IKBKB, DCUN1D1, PDE4DIP, FGFR3, CARM1, LIFR, KDM5A, FGF4, NCOA2, TPM4, BRD4, KMT2C, RIT1, MNX1, RRAGC, CRTC1, EMSY, CEBPA, UPF1, UBR5, BTLA, RICTOR, KRAS, JAK3, PRKACA, PGBD5, AKT3, STAG1, CCND3, CCND1, S1PR2, FOXL2, MUTYH, AGO2, SETDB1, WWTR1, BCL9, PRDM14, KLF2, RBM10, PIK3R3, TERT, PTK6, ARNT, XRCC2, ETV6, H3C15, PPP2R2A, ATR, JARID2, MGAM, EXT1, NRG1, TYK2, PRSS1, APH1A, KEAP1, KLF6, DUSP22, ZNF384, FH, LMNA, BRAF, ATP6V1B2, EIF3E, CKS1B, RSPO2, MCL1, MECOM, CSF3R, PICALM, ZBTB20, GTSE1, H2BC11, NDRG1, SMARCA4, YY1AP1, BCL6, LYL1, FGF12, RAD52, LYN, MLLT11, MEF2B, LRP6, DNMT1, NCOA3, SDHA, PIK3R2, DNM2, DNAJB1, MUC1, AGO1, FGF23, KLHL6, BCL2L1, ELL, FGF19, PARP1, FGF6, INPPL1, LPP, PLAG1, SND1, MYCL, RECQL4, STK40, GAB2, H3C2, H2BC12, RECQL, CHD4, ETNK1, WRN, ARID4B, NOTCH2, RTEL1, GATA4, PAK1, WAS, TP63, H2AC11, MAP3K13, RHEB, FGF3, PRKCI, NF1, PREX2, TFE3, YAP1, EED, TCEA1, E2F3, RB1, DUSP4, CHCHD7, TFEB, ETV5, NOTCH3, NKX3-1, DROSHA, IL7R, AKT2, PIM1, KAT6A, TFRC, LRP1B, EZH2, MKNK1, PTEN, SOX17, IRF4, SSX1, TBL1XR1, DEK, TRIM24, TPM3, ARFRP1, CCNB3, TRIP13, CCNE1, RAD21, H3C13, H3-5, KMT2B, CD22
